Paper: PMC11083322
Gene lists read by software from the paper's tables and supplementary files (Rummagene). Names were converted to human gene symbols, whatever the organism studied; row order is not kept.

Column: ijms-25-04695.nxml-Table_2-Unnamed_0
Genes (26): NRAS ARID1A BRCA2 FGFR2 PMS2 BRCA1 NF1 TP53 FGFR1 MLH1 MSH6 NTRK3 NTRK1 TSC1 CDK12 PTEN KRAS POLE TSC2 MSH2 MTOR BRAF PIK3CA RB1 CDKN2A FGFR3
